Paper: PMC4278258
Source: Rummagene, which extracts columns of genes from supplementary tables. Genes are given as human symbols even where the study used another organism, and not in the table's order.

Column: ijbsv11p0088s1.pdf-2-Unnamed_0
Caption: (Life Technologies, Grand Island, NY). Representative LCM images are shown in Figure 1B and **Supplementary Material**  Fig.S1, Tables S1-S6  Click here for additional data file
Genes (14): CYP4F3, APOC2, ITGA2, PRSS23, ACOT12, ADAM9, KARS1, TF, APOH, ALDOA, RORA, IGFBP1, SALL1, AREG

Column: ijbsv11p0088s1.pdf-4-Symbol
Caption: (Life Technologies, Grand Island, NY). Representative LCM images are shown in Figure 1B and **Supplementary Material**  Fig.S1, Tables S1-S6  Click here for additional data file
Genes (41): LSM4, TMCO1, ANK3, ITGA5, B4GALT2, TMEM98, SLC35B1, STAT1, RPA3, ARPC5, SNF8, NEK7, GOPC, NAXE, RPL14, DUSP23, HAX1, DNAJC7, MYG1, TAF7, MAP3K13, ENDOG, ST3GAL1, IKBKG, SDF2, MRPL34, FKBP9, FYRD1, VPS13D, RBM23, CCDC22, TENT2, FNDC3B, PQBP1, GRN, CASC3, PRKAR2A, COQ9, NUCKS1, FH, COX4I1

Column: ijbsv11p0088s1.pdf-5-ATP5G2
Caption: (Life Technologies, Grand Island, NY). Representative LCM images are shown in Figure 1B and **Supplementary Material**  Fig.S1, Tables S1-S6  Click here for additional data file
Genes (7): EGLN1, GSTCD, WAS, ZNF451, SDF2L1, YWHAB, ALKBH7

Column: ijbsv11p0088s1.pdf-6-Symbol
Caption: (Life Technologies, Grand Island, NY). Representative LCM images are shown in Figure 1B and **Supplementary Material**  Fig.S1, Tables S1-S6  Click here for additional data file
Genes (38): MRPS25, LCN12, PPARA, PEBP1, IFI16, LTAP1, PANK3, HMGCS1, WWTR1, DPYSL2, ACSS2, CRLS1, EEF1D, PBX1, COCH, PLPP5, SNTB1, ZNF585A, DDC, C9, MON1B, ESRRG, BID, HMGCR, LMO4, RCC2, CHN2, RGS1, CDH19, ATP7B, GRTP1, MRPL57, MR1, ADAMTS17, RTL9, MPZL1, CYP2B6, AKT3

Column: ijbsv11p0088s1.pdf-7-IFI16
Caption: (Life Technologies, Grand Island, NY). Representative LCM images are shown in Figure 1B and **Supplementary Material**  Fig.S1, Tables S1-S6  Click here for additional data file
Genes (33): QTGAL, PPARA, PLPP5, TUBB6, MYH14, CPLX1, TLR2, VGLL4, TRIM47, HSDL2, MPZL1, SLC31A1, PBX1, SLC39A5, SELENOO, DYNC2I2, PFDN5, CDC42BPA, MYO1C, CAPG, SPSB2, NUDT1, PFDN2, S100A13, APOL6, SGK2, LMNA, FOS, CYBA, IFI16, RGS2, GNL1, ABHD6

Column: ijbsv11p0088s1.pdf-8-Symbol
Caption: (Life Technologies, Grand Island, NY). Representative LCM images are shown in Figure 1B and **Supplementary Material**  Fig.S1, Tables S1-S6  Click here for additional data file
Genes (34): EFNB2, F5, NR5A2, MLLT3, C2, PROCR, CDH2, AGT, RASSF6, KLF5, C4BPA, C8G, FAM20A, SGPP2, VTN, CFH, SHE, FXYD3, RGS5, DACH1, SDC2, ONECUT2, TFF1, C1orf115, CAP2, SLC66A2, UGT8, VNN1, ARL4D, PLPP3, PITPNM3, C1R, NEK3, PPP1R1A

Column: ijbsv11p0088s1.pdf-9-ECHDC3
Caption: (Life Technologies, Grand Island, NY). Representative LCM images are shown in Figure 1B and **Supplementary Material**  Fig.S1, Tables S1-S6  Click here for additional data file
Genes (41): MID1IP1, RASSF6, NR5A2, TSC22D1, ST6GAL1, ACSL5, TP53INP1, TNS1, ANPEP, SETBP1, SLC43A1, PLAC8, LIX1L, GNAS, EPB41L2, SLC7A6, EXOC1, C1RL, PLPP3, FAH, EPB41L1, FUT8, CLDN1, ONECUT2, PRKAA2, NOL4L, ERO1B, CPM, KLF5, WNK3, COXFA4L3, GSTP1, DNAJC15, TMEM97, KRTCAP3, TMEM37, FAM20A, ELL2, KREMEN1, FAM20C, SLC39A4

Column: ijbsv11p0088s1.pdf-10-TGFA
Caption: (Life Technologies, Grand Island, NY). Representative LCM images are shown in Figure 1B and **Supplementary Material**  Fig.S1, Tables S1-S6  Click here for additional data file
Genes (42): ONECUT2, CAP2, PROX1, SLC7A1, SLC7A6, RIN2, VCAM1, PLXNC1, CPM, STX3, INPP4B, DHCR24, STARD8, PGM2L1, MAP7, GPX3, C2, ZNF320, CDK8, LRRC28, L3MBTL4, NDFIP2, SH3RF1, MTHFD1L, VNN1, TDRD10, RAB20, CASP6, CMTM4, PPP1R1A, FURIN, PPP1R3D, CSNK1A1, PHKB, DNAJC15, COQ10A, CBFB, SPRY2, MYO6, CALML4, RNF123, KCNT2

Column: ijbsv11p0088s1.pdf-11-CRIM1
Caption: (Life Technologies, Grand Island, NY). Representative LCM images are shown in Figure 1B and **Supplementary Material**  Fig.S1, Tables S1-S6  Click here for additional data file
Genes (45): PRKAB2, TNFSF10, CTTNBP2, CCDC186, PGM2L1, RIDA, EXOSC8, EXPH5, TBC1D9, ZNF320, SAR1B, CIART, TIAM1, CEP55, UFM1, LMO7, GNB5, STIL, TMEM87A, ADCY9, ST14, XPNPEP1, LRP4, LRP8, SCCPDH, MCHR1, IL1RAP, SLC7A6, APOL3, ALDH5A1, PLPP3, ESR1, ACOX1, FBXO43, CLDN1, ECHDC2, VPS36, GOLT1A, CALML4, ZBED3, HDAC2, FECH, PAN3, TMC4, TM9SF3

Column: ijbsv11p0088s1.pdf-12-TFIP11
Caption: (Life Technologies, Grand Island, NY). Representative LCM images are shown in Figure 1B and **Supplementary Material**  Fig.S1, Tables S1-S6  Click here for additional data file
Genes (44): ETV5, NFAT5, TPST2, ANXA9, CALML4, FASN, ERO1B, SEMA4D, HOMER2, ELL2, PLCB4, SYNGR1, TNS1, MRPL40, BCL11B, NUP58, ACOT8, TMEM107, ARFGEF3, RPL13, CMTM8, NEB, SETBP1, RNASET2, SUGT1, DUSP3, GJB1, CPNE8, KCNT2, HECA, MPST, ENOSF1, ABLIM3, CRIM1, CDH1, PRKAB2, RHOD, LRP11, GCLM, MAN2A2, MICAL2, GLMP, CDK8, YARS2

Column: ijbsv11p0088s1.pdf-13-SLC27A3
Caption: (Life Technologies, Grand Island, NY). Representative LCM images are shown in Figure 1B and **Supplementary Material**  Fig.S1, Tables S1-S6  Click here for additional data file
Genes (23): TMEM74, IL1RAP, PROX1, ZMYM5, ELF1, CEP170, SLC44A2, CEBPD, G0S2, MRPL55, GRSF1, SUGT1, MIPEP, NAGA, AKR1C3, PLAA, NT5C2, CA9, SPSB1, FAM24B, ZNF587, NDUFA10, ZNF281
